Paper: PMC10967992
Gene lists read by software from the paper's tables and supplementary files (Rummagene). Names were converted to human gene symbols, whatever the organism studied; row order is not kept.

Column: antioxidants-13-00377.nxml-Table_1-Gene_Name
Genes (13): VLDLR, SIRT1, OCLN, SIRT7, CCND1, SIRT4, SIRT6, SIRT2, SIRT3, SIRT5, LPL, CDK2, PCNA
